Paper: PMC10840405
Source: Rummagene, which extracts columns of genes from supplementary tables. Genes are given as human symbols even where the study used another organism, and not in the table's order.

Column: sj-docx-1-bbi-10.1177_11779322241227722.docx-0-Gene_Symbol
Genes (9): DOK2, RGS18, IGLL1, HAMP, FBP1, FCN3, FOSB, MAP2K3, ACTR5

Column: sj-docx-1-bbi-10.1177_11779322241227722.docx-1-Gene_Symbol
Genes (12): CRP, EVI2B, HCLS1, PCK1, ID1, CSF1R, SLA, LST1, CD79A, AXL, ID3, SYK

Column: sj-docx-1-bbi-10.1177_11779322241227722.docx-2-name
Genes (30): ETV2, HCLS1, SYK, ETS2, ROBO4, NOTCH1, RUNX3, HEYL, CD79A, CRP, ID1, TNFRSF1B, AXL, FES, CSF1R, FGR, NET1, RAC2, SEMA4A, EVI2B, ID2, EPHA6, EFNA4, BGLAP, SEMA6A, ID3, SEMA4D, ETS1, SLA, CD79B
